Paper: PMC10922535
Gene lists read by software from the paper's tables and supplementary files (Rummagene). Names were converted to human gene symbols, whatever the organism studied; row order is not kept.

Column: v319.xml-Table_3-Gene
Genes (5): AFG2A, GATA4, THSD7B, UBE3D, WWOX
